Paper: PMC12919962
Source: Rummagene, which extracts columns of genes from supplementary tables. Genes are given as human symbols even where the study used another organism, and not in the table's order.

Column: biolopen-15-062268-TableS1.xlsx-S1Database_filtration_Step1-2-Final_non-overlapping_and_filtered_number_of_genes_to_blast_against_O_vulgaris_transcriptome
Genes (88): ACE, ALOX5, ALOXE3, ANO1, ASIC1, ASIC2, ASIC3, AVPR1A, BDKRB1, CACNA1B, CACNA1E, CACNA2D3, CALCA, CALCR, CNR1, CNR2, CNRIP1, CPE, ECE2, EDNRA, EDNRB, FAAH, FABP5, GALR1, GHSR, GPR18, GPR83, KCNA1, KCNK4, KCNQ3, KCNS1, MGLL, MME, NALCN, NAPEPLD, NDN, NMU, NMUR2, NPFF, NPFFR2, NPY1R, NPY2R, NTSR1, OGFR, OPRD1, OPRK1, OPRL1, OPRM1, OPRPN, P2RX4, P2RX7, P2RY1, P2RY2, PCSK1, PCSK2, PCSK6, PDYN, PENK, PIEZO1, PIEZO2, PKD2, PNOC, POMC, PRDM12, QRFPR, RNASE2, SCN10A, SCN11A, SCN3A, SCN9A, SLC9A1, SMR3A, SMR3B, STOM, STT3A, TAC1, TAC4, TACR1, TMEM100, TMEM63A, TMEM87A, TRPA1, TRPM2, TRPM3, TRPM8, TRPV1, TRPV3, TRPV4
